Gene lists read by software from the paper's tables and supplementary files (Rummagene). Names were converted to human gene symbols, whatever the organism studied; row order is not kept.

Genes (5): APOE, IRF6, LPA, PCSK7, SLC7A7
Column: v1.xml-Table_1-Unnamed_0; v1.xml-Table_2-Unnamed_0

Paper: PMC2752313
